Gene lists read by software from the paper's tables and supplementary files (Rummagene). Names were converted to human gene symbols, whatever the organism studied; row order is not kept.

Genes (8): CD14, CD19, CD209, CD38, CD7, CD80, NCAM1, PTPRC
Column: Table_1.DOCX-2-Antibodies_for_flow_cytometry_1
Caption: histologic growth pattern, grade, subtype, lymphovascular invasion and axillary lymph node status, were reviewed (**Supplementary Table 1**)  Click here for additional data file

Paper: PMC6738266
